Paper: PMC5495118
Source: Rummagene, which extracts columns of genes from supplementary tables. Genes are given as human symbols even where the study used another organism, and not in the table's order.

Column: supp_gad.297135.117_Supplemental_Table_1.xlsx-HEL_hLnk-Unnamed_4
Caption: Supplemental Material
Genes (56): ACTA2, ACTBL2, ARHGEF2, BABAM1, BABAM2, BRCC3, CAD, CBL, COL18A1, EEF1A1, EEF1A2, FCGR2C, GCN1, HSD17B4, HSP90AA1, HSP90AB1, IFT88, JAK1, JAK2, JAK3, KPNB1, MCM7, NPEPPS, NRBP1, PFKL, PFKP, PHGDH, PIK3CB, PIK3R1, PIK3R2, RPL11, RPS3, SEMA4C, SH2B1, SH2B3, SLC25A3, SLC25A5, STK38, TCP1, THRAP3, TMEM33, TRIM21, TRIM28, TSC22D2, TSC22D4, TUBA1C, TUBA4A, TUBB, TUBB4B, VIM, YWHAB, YWHAE, YWHAG, YWHAH, YWHAQ, YWHAZ

Column: supp_gad.297135.117_Supplemental_Table_2.xlsx-Sheet1-Gene
Caption: Supplemental Material
Genes (15): ASXL1, ATM, BCOR, CBL, DNMT3A, FLT3, IDH1, KRAS, MYD88, NPM1, NRAS, PTPN11, SRSF2, STAG2, TET2
